Paper: PMC10976250
Gene lists read by software from the paper's tables and supplementary files (Rummagene). Names were converted to human gene symbols, whatever the organism studied; row order is not kept.

Column: pharmaceuticals-17-00392.nxml-Table_1-Bromodomain
Genes (6): BRD9, BRD7, BRD1, BRPF1, BRPF3, ATAD2
